Paper: PMC3906957
Source: Rummagene, which extracts columns of genes from supplementary tables. Genes are given as human symbols even where the study used another organism, and not in the table's order.

Column: 1471-2164-15-72-S5.pdf-0-Gene_Symbol
Caption: regulated by FSH treatment more than 2 fold with an FDR of P < 0.0**5**  Additional file 5: Table S2A list of probe sets (n = 527) which are 3-fold differentially regulated between control (± FSH) (n = 7) and TNFα (± FSH)-treated (n = 8) groups with an FDR of P < 0.05 for multiple comparisons. The probe sets are listed in alphabetical order based on gene symbol, and those which have not been assigned a gene annotation have been placed at the end of the list  Click here for file
Genes (18): ARHGAP24, ARHGAP29, ADH6, APOBEC3B, A2M, ABTB2, ACTG2, ARHGDIB, ADAMTSL4, ANGPT2, AGRN, AMH, ABCC3, ABHD3, ANKH, ADCY2, ANXA8L1, ADAM23

Column: 1471-2164-15-72-S5.pdf-2-BOLA-DQA2
Genes (13): CAV1, CCL5, BST2, C1S, CA8, CA5B, CASP4, CAMK1D, CAPRIN2, CACNA1G, CCL2, CA2, CCDC85C

Column: 1471-2164-15-72-S5.pdf-3-CCND2
Genes (17): CDH1, CD83, COL5A3, CKB, CD44, CD36, COL15A1, COL16A1, CD72, CD9, CD40, CEACAM8, CFD, CDC42EP1, CLDND1, CD200, CNGA3

Column: 1471-2164-15-72-S5.pdf-4-COL6A1
Genes (20): CTNNAL1, CRYBB1, DACT1, DNER, RIGI, CSRP2, DDC, DCLK1, DTX1, CXCL10, EEPD1, DPY19L1, COL6A1, CCN1, DAB2, CRIP2, CSTB, DDAH1, CTSH, DAPP1

Column: 1471-2164-15-72-S5.pdf-5-EFEMP1
Genes (23): ENTPD3, FGF2, FMOD, FOXA3, ERP27, EMP3, FBLN5, FGD5, FATE1, EFNA5, FXYD3, FBP1, ERAP2, ADGRE3, FMNL3, GAL, FST, FOXS1, EGLN3, EPSTI1, FN1, EPB41L3, EPHA7

Column: 1471-2164-15-72-S5.pdf-6-GBP4
Genes (19): GLDC, HEG1, GPHN, GCLC, HES4, HSD17B1, LARGE2, HSD11B1, HPCAL1, ADGRG1, HSPB6, GRIA3, GKN2, GPR68, C5AR2, GBP5, HEYL, GFI1, HPSE

Column: 1471-2164-15-72-S5.pdf-7-ICAM1
Genes (18): INHA, IFI6, IFI44, IFI27, IKZF3, IL1R1, IRF1, INHBA, IFIH1, IFI30, IFITM1, IDO1, IGF2, IL1RN, IFIT2, IL36A, IER3, IFI16

Column: 1471-2164-15-72-S5.pdf-8-IRF8
Genes (12): KRT8, ISG15, LGALS3, KIT, ISG20, JAG1, DHX58, ITGA5, KRT18, LINGO2, KCNN2, KCNMA1

Column: 1471-2164-15-72-S5.pdf-10-MAP2
Genes (18): MMP2, NOSTRIN, MS4A8, MYO1B, NMB, MIOX, MVK, MSN, NKG7, NCK2, NFKB2, NFKBIZ, NELL2, MFAP2, MX1, MYB, MX2, NFKBIA

Column: 1471-2164-15-72-S5.pdf-11-NPC1
Genes (23): PDE4B, PDK4, NTS, NUCB2, NR4A2, NTRK1, NPNT, PARP9, OAS1, PDLIM4, NUAK2, PDPN, NUPR1, PARP14, OAF, PDGFB, PARM1, OAS2, PIK3CD, PARP12, NR5A2, NRG1, OLR1

Column: 1471-2164-15-72-S5.pdf-12-PLA2G7
Genes (20): PSMB10, PRSS35, PPARG, PLXND1, PLAUR, PRKCQ, PNPO, PRKCB, PRSS2, PTGS2, PLXNC1, PSMB9, PLAC8, PTGER4, PPP2R3C, PLPP3, PNKD, PTGIS, PON3, PSMB8

Column: 1471-2164-15-72-S5.pdf-13-Unnamed_1
Genes (20): RGS2, RASAL1, SERPINB2, SELENBP1, ARHGEF28, RBPMS, ROBO1, SAMD9, PYCARD, RSAD2, RIPK4, RAB3IP, RASSF4, PTN, RASL11B, RNF128, RGS16, RGMB, SERPINA5, ROBO2

Column: 1471-2164-15-72-S5.pdf-14-SERPINE2
Genes (18): SNAI1, SPP1, SLC2A3, SLCO4A1, SLCO2A1, SPOCK2, SLC37A1, STC1, SHISA3, SLAMF8, SRGN, SMAD2, SQOR, SLC25A12, SMOC2, SORBS2, SPARCL1, SLPI

Column: 1471-2164-15-72-S5.pdf-15-STMN2
Genes (22): TCF7, TNC, TMEM45B, TAC3, TF, TLL2, TGM2, TBX3, TNFSF13B, TACC1, TMEM140, TNIP1, TFPI2, TNFAIP6, THBS3, TIMP3, TAP1, SYNGR1, TGFB1, SUSD4, TMED6, TRA

Column: 1471-2164-15-72-S5.pdf-16-TOX
Genes (18): TPST2, TRIM21, TPCN1, VNN1, TPD52L1, UBD, TRAF1, UBA7, UMPS, VCAM1, TSPAN5, TREM1, TRIM47, UNC13D, USP18, WNT11, TRIB2, VIPR2

Column: 1471-2164-15-72.pdf-4-Gene
Genes (36): DCLK1, PTGER4, IFI27, VCAM1, CD40, KRT18, C5AR2, PLXND1, BIRC3, CD200, BST2, JAG1, KRT8, CCL2, TNC, CNGA3, SLCO4A1, COL6A1, CACNA1G, ITGA5, IFI44, IFI16, CD82, LOXL4, IFIH1, IFI6, STMN2, CCL5, CXCL10, TGM2, KCNMA1, CD19, MAP2, CASP4, BEX2, CD44

Column: 1471-2164-15-72.pdf-4-Gene_1
Genes (28): FMOD, TRA, HLA-DRB3, TGFB1, CEACAM8, NCK2, PLAUR, AGRN, VIPR2, GKN2, TNFSF13B, FGF2, IFITM1, MFAP2, IL36A, IER3, HLA-DQA1, ADGRE3, SLC25A12, ADGRG1, CDH1, NTRK1, CD72, TACC1, RIPK4, GPHN, FN1, IGF2

Column: 1471-2164-15-72.pdf-5-Unnamed_0
Genes (37): GLDC, NFKBIA, OAS1, MX1, BHLHE40, OAS2, SERPINA5, PTGIS, TF, UBD, SLPI, FOXA3, MX2, ARHGAP29, IDO1, PSMB9, A2M, ADAM23, ARHGEF5, HSD11B1, ABHD3, ISG15, SLAMF8, SERPINB2, MYB, PON3, DDC, PRKCB, GFI1, ENTPD3, TBX3, XDH, ABCC3, TCF7, ANXA8L1, RTP4, ALDH1A3

Column: 1471-2164-15-72.pdf-5-Unnamed_2
Genes (39): MIOX, TIMP3, ADAMTSL4, RSAD2, ISG20, ARRDC2, ADH6, PNPO, DNER, C1S, ANKH, APOBEC3B, TAP1, CA2, BCAT2, RAB3IP, USP18, UMPS, PPP2R3C, IRF8, RBPMS, RASAL1, PSMB10, MMP2, RGS16, ERAP2, IKZF3, NUPR1, ARHGEF11, HES4, HEYL, TNIP1, LRRFIP1, GBP4, PSMB8, ADCY2, PIK3CD, IRF1, SQOR

Column: 1471-2164-15-72.pdf-5-Unnamed_3
Genes (35): NKG7, FOXS1, WNT11, LRAT, PRKCQ, CA5B, NFKBIZ, SLC37A1, SNAI1, CKB, PARP12, TFPI2, CSTB, FBP1, PDE4B, CFD, CAMK1D, SYNGR1, NOSTRIN, RIGI, CA8, SLCO2A1, PARP9, PARP14, ARHGAP24, DTX1, STAT5A, UBA7, CDC42EP1, CTSH, TRIM21, TPST2, PNKD, PRSS2, NFKB2

Column: 1471-2164-15-72.pdf-6-TAC3
Genes (11): TRIM47, SPARCL1, NUCB2, TREM1, EPB41L3, PLAC8, PDLIM4, DAPP1, PARM1, FATE1, GAL

Column: 1471-2164-15-72.pdf-6-SHISA3
Genes (10): TMEM45B, CRYBB1, UNC13D, HPCAL1, ARHGDIB, HSPB6, MS4A8, SELENBP1, EPSTI1, GBP5

Column: 1471-2164-15-72.pdf-6-IFI30
Genes (10): TMEM140, OAF, NELL2, RNF128, TMED6, ABTB2, CCDC85C, DPY19L1, CSRP2, CRIP2

Column: 1471-2164-15-72.pdf-7-Gene
Genes (29): VNN1, NPNT, NMB, SPOCK2, CHST8, ZNF608, TPD52L1, TRIB2, SRGN, MAL2, PTGS2, ROBO2, DACT1, RGS2, SUSD4, SORBS2, FST, STC1, TSPAN5, EFNA5, PLPP3, TOX, CCN1, INHA, INHBA, RGMB, HSD17B1, KCNN2, TLL2

Column: 1471-2164-15-72.pdf-7-Gene_1
Genes (17): CCND2, NR5A2, LGALS3, AMH, EFEMP1, CLDND1, SMAD2, SERPINE2, CTNNAL1, NPC1, TRIM2, KIT, PTN, CAPRIN2, GCLC, MYO1B, PLA2G7

Column: 1471-2164-15-72.pdf-8-Gene_symbol_or_molecule
Genes (11): FN1, TNF, IFNG, HTT, IL1B, ESR1, IL1RN, CD40, TGM2, IFNB1, OSM
